Paper: PMC7541626
Source: Rummagene, which extracts columns of genes from supplementary tables. Genes are given as human symbols even where the study used another organism, and not in the table's order.

Column: 41598_2020_Article_73439.nxml--Gene_name
Caption: System (ThermoFisher Scientific Life Sciences). Primers used in this study are listed in Table **1**  List of SYBR Green primers used in current studyACTBALPLCOL1A1OCRUNX2LIFVDRCYP24A1CYP1B1IL6THBS2SOCS3NQO1UGT1A6CSF1SMAD7MAPK13ACP5CTSKOPGRANKLSH3BP2MAPK9SMAD4
Genes (24): CSF1, SOCS3, UGT1A6, SH3BP2, LIF, TNFRSF11B, MAPK9, ACP5, SMAD7, TNFSF11, ACTB, CTSK, MAPK13, CYP24A1, VDR, COL1A1, CYP1B1, RUNX2, THBS2, SMAD4, ALPL, BGLAP, IL6, NQO1
